Paper: PMC10014345
Source: Rummagene, which extracts columns of genes from supplementary tables. Genes are given as human symbols even where the study used another organism, and not in the table's order.

Column: mmc1.docx-2-Biomarker; mmc1.docx-6-Urine_cytokine; mmc1.docx-7-Unnamed_0; mmc1.docx-13-Unnamed_0
Caption: sepsis, or systemic hemodynamic changes or those that did not meet AKI criteria (see **Supplementary Table S1**)  Supplementary File (PDF)
Genes (5): IL10, IL2, IL4, IL6, IL9
